Paper: PMC7471268 (part 2 of 2)
Gene lists read by software from the paper's tables and supplementary files (Rummagene). Names were converted to human gene symbols, whatever the organism studied; row order is not kept.

Column: 41392_2020_221_MOESM1_ESM.docx-10-Gene_symbol_3
Caption: pCRs showed a tendency toward better OS in the different cohorts (Supplementary Data Fig. **S1**)  Supplementary Materials
Genes (40): ADGRE1, AKT1, ALPK1, APOBEC1, ASS1, BGLAP, C8B, CCR2, CCR5, CD101, CDK6, CITED1, CSF1, CXCR1, CXCR2, CXCR6, GLI2, GLMN, HSPH1, IL12A, IL18RAP, KITLG, KRT75, LEP, LILRB1, LOC102724197, LTA, MASP2, MSTN, NDUFC2, NKX3-2, NLRP3, P2RX7, POU4F1, SMAD6, SPTA1, TGFBR1, TNF, TNFRSF11A, TSC22D3

Column: 41392_2020_221_MOESM1_ESM.docx-11-Gene_symbol
Caption: pCRs showed a tendency toward better OS in the different cohorts (Supplementary Data Fig. **S1**)  Supplementary Materials
Genes (40): ADIPOQ, ALOX15, BTN1A1, CCL16, CCR9, CD226, CD300C, CDK13, COLEC10, CSF3, CYP7B1, DEFA4, DEFB4A, DEGS1, DSC1, EPO, F7, FRK, GP1BA, ICAM4, IL10, JAK3, KIR3DL2, LTB, MBL2, MMP25, MMP8, NFATC3, NPY5R, PGLYRP1, PRKACG, PRTN3, PTBP3, RAC2, SIGLEC7, TFRC, TGFBR2, TNFSF4, TNFSF8, TNIP1

Column: 41392_2020_221_MOESM1_ESM.docx-11-Gene_symbol_1
Caption: pCRs showed a tendency toward better OS in the different cohorts (Supplementary Data Fig. **S1**)  Supplementary Materials
Genes (40): ADGRE2, BDKRB1, BLNK, BTN3A1, CAMK2A, CCL1, CD46, CDKN2B, CHRNB4, CMKLR1, CUL1, DEFA5, FZD9, GPR171, GYPB, GZMM, IL33R, IL4, LAIR2, MEIS2, MR1, MS4A2, NFKB2, OPRK1, PDCD1, PIR, PITX2, PRSS3, RO60, SH3PXD2A, SHH, SLC7A11, SLC7A2, SNRK, SYK, TANK, TBX1, THEMIS2, TLR6, TNFRSF13B

Column: 41392_2020_221_MOESM1_ESM.docx-11-Gene_symbol_2
Caption: pCRs showed a tendency toward better OS in the different cohorts (Supplementary Data Fig. **S1**)  Supplementary Materials
Genes (40): AIF1, ARTN, ATP6AP1, CCL17, CCL22, CD160, CD40LG, CFHR4, CRISP3, CXCL3, CXCR3, DEFA6, FCAR, FCN2, IFNW1, IL12B, IL13, IL2, IL5RA, KLRD1, LAX1, LILRA1, LILRA2, LILRB2, LNPEP, MUC1, NCKAP1, NCR1, PF4V1, POU1F1, POU4F2, PQBP1, PROS1, PSMD9, PTK2, RBCK1, RBPJ, RNF125, SEC13, TMT1A

Column: 41392_2020_221_MOESM1_ESM.docx-11-Gene_symbol_3
Caption: pCRs showed a tendency toward better OS in the different cohorts (Supplementary Data Fig. **S1**)  Supplementary Materials
Genes (40): ADD1, AIRE, AMPD3, ARPC2, CACNA1C, CBFA2T3, CCL7, CCR8, CD8B2, CEACAM3, CFHR5, CHIT1, CITED2, CLEC4M, CNR1, DDX17, DDX21, GLG1, GNRH1, H4C1, HCK, IFNA10, IFNA16, IFNA8, IFNB1, IL3, IL36R, IL5, KIR2DL1, LAIR1, MADCAM1, MAEA, MEF2C, NR4A3, OPRM1, PRKCB, SOCS5, TNFSF14, TRIM31, ZBP1

Column: 41392_2020_221_MOESM1_ESM.docx-12-Gene_symbol
Caption: pCRs showed a tendency toward better OS in the different cohorts (Supplementary Data Fig. **S1**)  Supplementary Materials
Genes (40): BAX, BRCA2, C4BPB, CACNA1F, CAPZA1, CCR3, CCR4, CD164, CIAPIN1, CRLF2, DMBT1, EDN3, FGR, GPI, GPR15, GRAP2, H2BC12, H3C1, HMHB1, HOXB3, IFNA1, IFNA6, IFNA7, IL17A, IL9, IRF7, KIR2DL4, MALT1, MECOM, MEFV, MID2, NECTIN1, NFATC1, POLR3D, PPARG, PSG1, RAB3D, SGPL1, TRAF3, WNT1

Column: 41392_2020_221_MOESM1_ESM.docx-12-Gene_symbol_1
Caption: pCRs showed a tendency toward better OS in the different cohorts (Supplementary Data Fig. **S1**)  Supplementary Materials
Genes (40): ACTN1, ANKHD1, ATP1B3, BSG, CD1E, CD24, CDC42, DDOST, EZR, FLNB, FLOT1, HLA-B, HMGB2, HOXA3, HSPA8, HUWE1, LILRB3, LTA4H, NCSTN, NTRK1, PA2G4, PARP1, PDIA3, PRDX1, PRKDC, PSMA6, PSMB5, PSMB6, PSMD11, RPL39, RPS14, RPS3, SAA1, SPTAN1, SUMO1, VAPA, VAT1, VCP, WNT4, XRCC5

Column: 41392_2020_221_MOESM1_ESM.docx-12-Gene_symbol_2
Caption: pCRs showed a tendency toward better OS in the different cohorts (Supplementary Data Fig. **S1**)  Supplementary Materials
Genes (40): ABI1, ATP6V1D, C1QBP, CADM1, CORO1A, CRIP2, CXCR4, CYFIP1, DIAPH1, ERP44, FOS, GPC3, HLA-DRA, ILF3, IRS2, JAG1, KPNB1, KRT6A, LCP1, LGALS3, LMO4, MAN2B1, MDK, MYD88, NCOA6, NEU1, NSD2, PIM1, PRKRA, PSMB8, SEC22B, SNAP23, STAT3, TCF12, TCF3, THY1, TSPAN6, TUBB4B, UBC, UFD1

Column: 41392_2020_221_MOESM1_ESM.docx-12-Gene_symbol_3
Caption: pCRs showed a tendency toward better OS in the different cohorts (Supplementary Data Fig. **S1**)  Supplementary Materials
Genes (40): ANXA3, APOBEC3C, APOL1, ASH2L, AZGP1, CA2, CACNB3, CASP4, CD34, CHI3L1, CREB3, ECM1, EIF2B4, ENPP2, FAM3A, FBXW11, HLA-DQB1, IFI35, IGF1, IKBKB, KIF2C, LRP5, METTL3, MSH2, NFKB1, PATZ1, POLR3C, PPM1B, PRKD2, PSMC5, PTN, RAB27A, RARRES2, RIPK2, SWAP70, THOC5, TNFRSF10B, TNFRSF14, TNFSF13, TSC1

Column: 41392_2020_221_MOESM1_ESM.docx-13-Gene_symbol
Caption: pCRs showed a tendency toward better OS in the different cohorts (Supplementary Data Fig. **S1**)  Supplementary Materials
Genes (40): ACE, BTN3A2, C3AR1, CCL18, CD300A, CDC42EP2, CDH17, CHUK, CLEC2B, DHTKD1, DNASE2, ERAP1, GATA2, GATA3, GM2A, HLA-DRB4, HOXA9, IL33, ITCH, JAG2, KRT16, MFAP5, NCF2, NCKAP1L, NFE2, PARP3, PGF, PLD2, REG1A, RIPK1, S100B, SELPLG, SERPINB3, SERPINB9, SLIT2, SPHK2, TGFB2, TMEM131L, TTR, VEGFC

Column: 41392_2020_221_MOESM1_ESM.docx-13-Gene_symbol_1
Caption: pCRs showed a tendency toward better OS in the different cohorts (Supplementary Data Fig. **S1**)  Supplementary Materials
Genes (40): AGER, AQP4, C6, CAMK2B, CAMP, CCL11, CCL19, CD247, CDC37, CSF2, CST7, CTSV, CTSZ, FKBP1A, FYN, GABPA, GZMB, HPX, HSP90AA1, IDO1, IL1A, INHA, LTB4R, LYL1, MAP2K7, MS4A3, NCAM1, NFKBIL1, NOS2, NPPA, OLR1, PGM3, PRKCQ, PTPRJ, SEMA7A, SH2D1A, SOCS1, TLR1, TLR5, TRIM15

Column: 41392_2020_221_MOESM1_ESM.docx-13-Gene_symbol_2
Caption: pCRs showed a tendency toward better OS in the different cohorts (Supplementary Data Fig. **S1**)  Supplementary Materials
Genes (40): ADGRE3, AGPAT2, BIRC3, C8G, CALCA, CAMK4, CCL15, CCL23, CD1A, DEFB1, EPHB1, FLT1, FUT7, GPER1, GPR18, GRB7, HLA-G, HNF1A, ICOS, IFNG, KLF1, KLRG1, LILRA4, LST1, LY9, MAPK8, MS4A1, ONECUT1, P2RX1, RORA, SERPINB4, SIGLEC9, SPPL2B, TNFRSF10D, TNFSF11, TPO, TRIM10, TRIM27, TRIM5, VEGFA

Column: 41392_2020_221_MOESM1_ESM.docx-13-Gene_symbol_3
Caption: pCRs showed a tendency toward better OS in the different cohorts (Supplementary Data Fig. **S1**)  Supplementary Materials
Genes (40): ALAS2, AP2A2, APOBEC3A, ARNT, BMP4, CCRL2, CD47, CFB, CXCL11, DCTN1, DYNC1I2, ERBB2, EVI2B, FASLG, FCER1A, FCGR2B, FPR2, ICOSLG, IFNA2, IFNA21, ITK, KIR3DL1, KMT2D, LAT2, LBP, LEF1, MPL, NCR3, PADI4, PLAUR, PLCB1, POU2F2, PSTPIP1, RTN4, SERINC3, THPO, TUBB, TYRO3, UBE2D1, ZEB1

Column: 41392_2020_221_MOESM1_ESM.docx-14-Gene_symbol
Caption: pCRs showed a tendency toward better OS in the different cohorts (Supplementary Data Fig. **S1**)  Supplementary Materials
Genes (40): ANKRD17, ASXL1, C1R, CEBPB, ELF1, FAF2, FASN, GAPDH, HLA-DPA1, IFITM3, ITGB1, JCHAIN, KPNA6, LCN2, LSM14A, MAPK3, MCM3AP, MT2A, MTUS1, MYH9, PICALM, PIK3R1, PIP5K1C, PRRC2C, PSMD14, PSME4, PXDN, RAB7A, RBFOX2, RFTN1, SCAP, SCRIB, SDC2, SERPINB1, SETD2, STX7, TXLNA, WIPF2, ZFP36L1, ZMIZ1

Column: 41392_2020_221_MOESM1_ESM.docx-14-Gene_symbol_1
Caption: pCRs showed a tendency toward better OS in the different cohorts (Supplementary Data Fig. **S1**)  Supplementary Materials
Genes (40): ABR, ACKR3, ADGRF5, ARHGAP45, ARID5A, CAMK2G, CDKN1C, CYLD, FTL, GRAMD4, HRAS, IL1RN, JAM3, KLC1, MAPK8IP1, MUC5B, OLFM4, PAXIP1, PHLPP1, PIBF1, PIK3CB, PIK3R4, PLCL2, PVR, RNF19B, RRAS, SARM1, SEC24A, SERINC5, SETD1A, SOS1, SP3, TICAM1, TIPARP, TRIM22, WDR7, YAP1, ZBTB7A, ZC3HAV1, ZNF3

Column: 41392_2020_221_MOESM1_ESM.docx-14-Gene_symbol_2
Caption: pCRs showed a tendency toward better OS in the different cohorts (Supplementary Data Fig. **S1**)  Supplementary Materials
Genes (39): BMPR1A, CACTIN, CCL8, CD3D, CD7, CFH, CLDN18, COL2A1, CTSW, DOK2, ERCC2, FTH1, GAL, GLA, GPR65, GPS2, HIPK2, HLA-A, HLX, HOXA5, IFI44, IFT54, ITFG2, KIF3A, MAPK10, MFHAS1, MUC5AC, NFASC, PPBP, RAP2B, RLIG1, RNASE6, RPL22, RSAD2, SECTM1, SFTPD, SHMT2, SIPA1L3, TNFRSF4

Column: 41392_2020_221_MOESM1_ESM.docx-14-Gene_symbol_3
Caption: pCRs showed a tendency toward better OS in the different cohorts (Supplementary Data Fig. **S1**)  Supplementary Materials
Genes (39): ADTRP, APOBEC3F, AZU1, CD8B, CDC42EP4, CEBPE, CFHR1, CXCL5, DOCK10, DUSP10, EPX, ETV2, FPR3, FSHB, GRB2, HLA-DQB2, HLA-DRB3, IFNA5, IHH, KAT8, KLRB1, LFNG, LRCH1, MAP3K1, MNX1, MUC3A, MYO1C, PAK3, PRDX2, PYGO1, RAG2, RIF1, SBSPON, SERPINB10, STOML2, TNFRSF21, TRIM56, TRIM58, TSPAN2

Column: 41392_2020_221_MOESM1_ESM.docx-15-Gene_symbol
Caption: pCRs showed a tendency toward better OS in the different cohorts (Supplementary Data Fig. **S1**)  Supplementary Materials
Genes (40): A2M, ATP11A, BTNL3, C3, CCL2, CDC50A, CPN2, CYFIP2, CYRIB, CYSLTR1, EIF2AK1, FOXL1, FZD8, GALNT2, GOLPH3, HLA-C, HLA-DMA, IFIT2, LPXN, MAG, MILR1, MUC7, NAMPT, NCR2, NOP53, NPLOC4, PPIA, PRDM1, PTGDR2, PYHIN1, RAB31, RUNX2, SEC61A1, SEMG2, SIGLEC15, TMBIM1, TRAT1, UBR4, YPEL5, ZNF675

Column: 41392_2020_221_MOESM1_ESM.docx-15-Gene_symbol_1
Caption: pCRs showed a tendency toward better OS in the different cohorts (Supplementary Data Fig. **S1**)  Supplementary Materials
Genes (40): AGPAT5, AKIRIN1, APPL1, ARPC4, AZI2, CAB39, CLDN1, CMTM6, COMMD3, COMMD9, CUEDC2, CXCL14, CYBC1, DCTN4, DERA, DYNC1LI1, ERBIN, EVL, GSDMD, HMOX2, IP6K2, KCMF1, LAMTOR3, MKNK2, MSRB1, NPDC1, NUP85, OSTM1, PIAS1, POLR3E, PTGES2, PTMS, RBM47, SLC25A38, SMAP1, SPG21, SSBP3, TOLLIP, WRNIP1, YTHDF2

Column: 41392_2020_221_MOESM1_ESM.docx-15-Gene_symbol_2
Caption: pCRs showed a tendency toward better OS in the different cohorts (Supplementary Data Fig. **S1**)  Supplementary Materials
Genes (40): AGBL5, AGO1, ALAD, AP1M2, APPL2, ATP5IF1, C1QA, CD320, CDC73, CPPED1, CRTC3, DROSHA, DYSF, ECSIT, EIF2B3, EXOSC5, FAM111A, FERRY3, GREM1, KIF4A, LAMTOR2, LGR4, MAFB, MUL1, NIT2, NR1H2, OAS3, PELI1, PNMA1, PSPC1, RAP2C, ROGDI, S100A14, SFXN1, SNAP29, SNX10, TBK1, TCIM, TMEM176A, TNIP2

Column: 41392_2020_221_MOESM1_ESM.docx-15-Gene_symbol_3
Caption: pCRs showed a tendency toward better OS in the different cohorts (Supplementary Data Fig. **S1**)  Supplementary Materials
Genes (40): ACP6, C1RL, CD248, CHD7, CIAO3, CKLF, DDX60, DUSP22, EDN1, EXOSC4, FBXW7, FCGRT, GPATCH3, INAVA, KLC2, MUC13, NCBP3, NCKIPSD, NOTCH1, PLAC8, PLEKHA1, PODXL2, POLR3K, PPP2R3C, PUS7, RAB17, RAB29, RBP4, RGCC, RIGI, SFTPA2, SIRT1, SLAMF7, SLC8B1, TAPBPL, TESC, TINAGL1, TKFC, VAV3, ZC3H12A

Column: 41392_2020_221_MOESM1_ESM.docx-16-Gene_symbol
Caption: pCRs showed a tendency toward better OS in the different cohorts (Supplementary Data Fig. **S1**)  Supplementary Materials
Genes (40): ADA2, AGO3, AGO4, APOA2, BCL11B, BIN2, CLCF1, DHX58, DSN1, EBI3, FBXO38, FGG, GCNT3, HERC6, HPSE, IL18BP, IRAK4, JAM2, KIF15, KIF16B, KLF2, NCAPG2, NHEJ1, PDGFD, POLQ, POLR3B, RAB20, RAB8B, SCARA3, SEMA4A, SLAMF8, SPHK1, SUSD4, TREM1, TRIM62, TRIM68, TRPM4, TRPV4, TWSG1, ZNF16

Column: 41392_2020_221_MOESM1_ESM.docx-16-Gene_symbol_1
Caption: pCRs showed a tendency toward better OS in the different cohorts (Supplementary Data Fig. **S1**)  Supplementary Materials
Genes (40): ADAMTS13, AHSP, AICDA, BARX1, C5AR1, CARD9, CD177, CERT1, CLEC2D, CLEC4E, CLEC5A, COLEC11, CYP26B1, DCLRE1C, ERMAP, HELLS, HERC5, IL21R, IL23A, MCOLN1, MMP28, MUC16, NOD2, PCID2, PDCD1LG2, PILRA, PRR7, RAB4B, RC3H2, RTP4, SHPK, SLC7A9, SMPD3, TESPA1, TLR7, TREM2, TREML2, TRPV1, VPREB3, VTCN1

Column: 41392_2020_221_MOESM1_ESM.docx-16-Gene_symbol_2
Caption: pCRs showed a tendency toward better OS in the different cohorts (Supplementary Data Fig. **S1**)  Supplementary Materials
Genes (40): ATAD5, ATP8B4, BATF3, BPIFA1, BTNL8, CALML5, CAMK1D, CCR10, CD207, CD244, CHIA, CHST4, CLEC1B, DHRS7B, DOK3, GP6, HAMP, HAND2, HHLA2, HRH2, IL17B, IL19, IL36G, KLF4, KLRF1, LRRC19, MAVS, PLA2G2D, PLA2G3, PRG3, RETN, SIRPG, SLC16A8, TBX21, TMEM176B, TMOD3, TNIP3, TSPAN32, UBASH3A, ZNF580

Column: 41392_2020_221_MOESM1_ESM.docx-16-Gene_symbol_3
Caption: pCRs showed a tendency toward better OS in the different cohorts (Supplementary Data Fig. **S1**)  Supplementary Materials
Genes (40): ANGPT4, BNIP3L, BTNL2, C5AR2, CCL24, COLEC12, CTLA4, CTNNBL1, CYSLTR2, DCSTAMP, DEFB126, DPP8, FFAR2, FOXP3, GPR32, HOXB8, IKZF3, IL21, IL25, IL36A, IL37, KIF18A, MPIG6B, MZB1, NOD1, PGLYRP4, PLA2G2F, POLL, RNASEL, SLC7A10, SNX27, TLR8, TNFSF15, TNFSF18, TRIM34, TRIM8, TSPAN14, ULBP1, ULBP2, VPREB1

Column: 41392_2020_221_MOESM1_ESM.docx-17-Gene_symbol
Caption: pCRs showed a tendency toward better OS in the different cohorts (Supplementary Data Fig. **S1**)  Supplementary Materials
Genes (40): ACTR10, ADSS2, APLN, ARMC6, BABAM1, C6orf120, DBNL, ENPP3, EXOC1, F11R, FCMR, FLVCR1, GLRX5, GUCY1A1, HSD3B7, IL17RC, IL36RN, KLK5, MAGT1, MARCHF8, MOSPD2, NLRP2, P4HTM, PLVAP, POLM, PYCARD, RAB10, RAB9B, RACGAP1, SKIC8, SLC26A6, SLCO4C1, SURF4, TFEB, TOB2, UBA52, UBQLN1, WASF2, YTHDF1, ZNF335

Column: 41392_2020_221_MOESM1_ESM.docx-17-Gene_symbol_1
Caption: pCRs showed a tendency toward better OS in the different cohorts (Supplementary Data Fig. **S1**)  Supplementary Materials
Genes (40): ATAD3B, BRI3, CARD11, CCDC88B, CCL26, CCL28, CD274, CXCL16, DLL4, EXOSC3, GBP3, GPR84, HCST, IFNK, IL20, ITLN1, KIF2B, LYAR, MOV10, NKAP, P2RY12, PGM2, POFUT3, POPDC1, PRMT6, RAB18, RNF135, SFTPA1, SLC39A3, SLC46A2, SUCNR1, TINAG, TIPE2, TLR10, TLR9, TNFRSF18, TNFSF13B, TRIM6, WDR5, ZC3H8

Column: 41392_2020_221_MOESM1_ESM.docx-17-Gene_symbol_2
Caption: pCRs showed a tendency toward better OS in the different cohorts (Supplementary Data Fig. **S1**)  Supplementary Materials
Genes (39): ANO6, ARHGAP9, BRK1, CAMK2D, CYSTM1, DAB2IP, DEFB103A, DLL1, DNAJC5, DPP7, DPY30, EIF2AK4, FCRL4, GALP, GPR174, HMGB1, IL36B, IL38, IRF2BP2, LRRC8A, MIMS2, NFATC2, PARP14, PRELID1, PREX1, PRXL2A, PURB, RNF26, ROMO1, SIN3A, SLC15A4, SLC39A10, SLC44A2, SPPL3, STING1, TRAPPC1, TTC7A, WDFY1, ZCCHC3

Column: 41392_2020_221_MOESM1_ESM.docx-17-Gene_symbol_3
Caption: pCRs showed a tendency toward better OS in the different cohorts (Supplementary Data Fig. **S1**)  Supplementary Materials
Genes (40): ADSS1, ARL8A, ATP11C, ATXN1L, BPIFB1, C1QC, CD109, CMTM7, DOCK11, DOCK8, DTX3L, DYNLL2, ESAM, FAM20C, HVCN1, MPEG1, MUC12, NAPRT, NLRC5, NRARP, NUDCD1, ORAI1, PAG1, POLR3H, RC3H1, SH3RF1, SLFN11, SPPL2A, STK11IP, SVIP, TIFA, TMEM64, TRIM11, UNC13D, UNC93B1, VPS26B, VSIR, XIAP, ZFAT, ZNF385A

Column: 41392_2020_221_MOESM1_ESM.docx-18-Gene_symbol
Caption: pCRs showed a tendency toward better OS in the different cohorts (Supplementary Data Fig. **S1**)  Supplementary Materials
Genes (30): BATF2, BLOC1S3, CXCL17, DTX1, EEF1A1, EPG5, GAB3, GHDC, IL17D, IL20RB, JAML, LOXL3, LRG1, MUC15, MYO1G, NHLRC3, OTULIN, RAB37, RASAL3, RILP, RIPK3, SUSD2, TBC1D10C, TICAM2, TMEM179B, TRIM35, TRIM59, UBASH3B, ZBTB46, ZNF784

Column: 41392_2020_221_MOESM1_ESM.docx-18-Gene_symbol_1
Caption: pCRs showed a tendency toward better OS in the different cohorts (Supplementary Data Fig. **S1**)  Supplementary Materials
Genes (30): A1BG, CLEC12B, DEFB123, FCAMR, FYB2, GBP5, GPR55, HMGB4, L3MBTL3, LRFN5, LRRK2, MIXL1, MUC20, NFAM1, OSM, PKHD1L1, RAB3C, REG3G, RHEX, RTKN2, SIX4, SLC7A6OS, SSC5D, TMEM102, TMEM178A, TMEM91, TTBK1, ULBP3, WIPF3, ZNF683

Column: 41392_2020_221_MOESM1_ESM.docx-18-Gene_symbol_2
Caption: pCRs showed a tendency toward better OS in the different cohorts (Supplementary Data Fig. **S1**)  Supplementary Materials
Genes (30): ANKRD54, BPIFB2, BTLA, CDH26, COL20A1, DEFB118, DEFB121, DEFB127, DEFB129, EOMES, FCRL1, FGF10, GBP4, GCSAM, HOXB4, KIF26A, LEO1, MCEMP1, MUC17, NLRC3, NRROS, PLPP4, RAB12, RNASE7, SHLD1, SHLD3, SQSTM1, TSLP, VSTM1, ZP4

Column: 41392_2020_221_MOESM1_ESM.docx-18-Gene_symbol_3
Caption: pCRs showed a tendency toward better OS in the different cohorts (Supplementary Data Fig. **S1**)  Supplementary Materials
Genes (25): ACOD1, AP1S3, ATP6V0C, BPIFA2, CAPZA3, CR1L, DEFB132, FCRLB, FRMPD3, H2BC1, HES5, IL34, IL40, KIRREL3, PGLYRP2, PRAM1, PSMA8, PYDC1, RASGRP4, RPS27A, SDHAF4, SPACA3, TIGIT, TMIGD2, ZFPM1

Column: 41392_2020_221_MOESM1_ESM.docx-19-Official_Symbol
Caption: pCRs showed a tendency toward better OS in the different cohorts (Supplementary Data Fig. **S1**)  Supplementary Materials
Genes (14): AIM2, CTSV, DSG1, EPS8, FST, INHBA, KLK5, LGALS1, MMP1, MMP12, MMP9, PLAUR, PTN, SERPINE1
